Paper: PMC11367385
Source: Rummagene, which extracts columns of genes from supplementary tables. Genes are given as human symbols even where the study used another organism, and not in the table's order.

Column: jitc-12-8-s008.xlsx-D_DEGs_Anti-PD1-Unnamed_1
Genes (1912): MPC1, TMEM97, ASIC2, PCDH10, TMT1B, PODXL2, PIP4P1, SELENOM, RBM4, CNTN2, PCDHA4, RBM24, SRSF8, KLHL41, P4HTM, CLK2, PCSK1N, THSD1, PIP5K1B, MASP1, KYNU, CACNA2D3, GLYATL2, FAM111B, PRDM1, SPON1, CLCN2, HAPLN1, GLS2, SCGB1D2, SERP2, NUF2, HS6ST3, AMOT, ZSCAN1, MARCHF1, SC5D, L2HGDH, VPS26B, BIVM, ZNF233, KIAA0408, POU4F1, CHI3L1, HACE1, RPS28, CHGB, FUT9, ZP1, IRAK3, CYP39A1, SPHKAP, PLEKHO1, FAM174C, ISOC1, AKR1C3, BRME1, MRPL23, PLA2G4A, BRINP1, RIOX1, S100A2, SIK1, EPHA7, SEMA6A, OCLN, LDB2, RAB38, E2F1, BEX4, KLHDC2, HOXA7, CHST7, SPATA7, SLC25A42, CLEC1A, NELL2, MYBL2, BMP8B, CMTM5, SUPT16H, FEZ1, PCDH11X, TLR5, SNAPIN, CPVL, HCN1, LIPE, ATP6V0C, ADGRV1, HMG20B, MTMR8, SYTL5, AKIRIN2, FOXJ3, EDNRA, CCNQ, ARHGAP24, MINDY1, A2M, SLC14A1, IGSF9, LCA5, TUBGCP3, GNG10, IMMP1L, MAL2, SLIRP, FAM229A, CENPX, SPATA1, AKR7A3, LCN6, EVL, WDR3, SLIT1, SDHAF1, LMO2, ATXN7L2, ZMYND19, DSCAML1, SEMA6D, VIPAS39, PARM1, CRYBG1, POMGNT2, GLMN, KIF4A, JPH1, TPRG1, MRAP2, WRAP73, DCX, SORCS1, FKBP7, CDC6, HSD17B14, CENPS-CORT, EFHD1, PVR, PCDHGA2, CGAS, KLRC2, NFIA, LANCL3, FBLN2, NTSR1, CDH19, WBP1, NGRN, NPW, UBE2S, TMEM108, NKX3-2, ANG, TXNL4A, MICU3, LDLRAD3, DLEU7, SP5, CFAP45, SLC2A13, CST6, RNF212, MCF2, NDRG2, SDCBP2, POGLUT2, SAMD12, NDUFAF8, BRIX1, H3C7, TUBA8, MTMR7, ZNF490, CMTM8, UBR7, ADGRL2, KCNN2, ZNF771, MYB, TLCD1, UQCRHL, RNF141, YDJC, EDN3, WDR17, CDH22, FAM107A, YBX1, PDE2A, DYNC1I1, TBC1D17, EPM2A, CHMP4A, RP9, ATP1B2, RPS6KA5, TMEM145, TCEAL2, RBBP8, H3C3, DCLK1, RPS27, TMEM59L, ERG28, ZC4H2, NPR3, ATPAF1, PARP2, BLOC1S3, LARGE2, CPE, CDCA4, OVOL2, DESI2, ZNF385B, POLR2I, LGALS7, EID2B, ERO1B, RAPGEF5, ARF6, KLHL21, HTR1A, SOX1, RASL11B, HEPACAM2, MYO3A, PARP1, NSG1, ADCY2, CALM1, PPIH, ELAVL4, CLSPN, LOC102724594, TNFRSF11B, GSK3A, TTC9, RPS29, PROB1, DNALI1, FN3K, GIPC2, CPNE6, TTC5, LIN28B, MGP, SLITRK1, SAMD5, RRM1, C2CD4B, GPC3, XRCC3, DLGAP5, KIRREL3, BOK, KLHL35, FIRRM, LUZP2, NRN1, NBPF12, APOC1, BASP1, RPSA2, ITGA1, DUSP26, PIGH, C9orf40, SLC25A21, NPNT, RNF152, NPTX2, ELOVL4, TMEM35A, TSPYL5, CAPN6, SLC22A15, ZNF503, DAW1, FAM43B, TSPAN5, CDC45, GFAP, GABRA2, PTGS2, MEF2C, MACO1, ACAT2, LRAT, PRKN, ZNF180, TSPOAP1, ZNF284, PYURF, MRLN, ZNF804A, BCKDHB, MDGA1, ATG4C, ZNF444, EFNA3, RTTN, PAQR4, FAM43A, ZNF585B, H3C2, SESTD1, MYO1B, SGCD, COLEC11, POLR1G, ZNF554, GLRX5, SPOCK2, GRIK1, AK5, EPHA5, ECHDC3, RBM8A, RBFOX3, DLX6, ACADM, CISH, ENPP5, KPTN, ANGPTL4, DTL, CHAF1A, MAFB, CIB2, PDK4, CDCA8, JAM2, PDGFD, NDUFAF6, ATRIP, PIK3R3, KLHL17, PREP, PRR3, ARHGAP15, POLD2, SYT14, KCNC3, SMARCE1, RGMA, HYI, MAPK10, PPAT, POPDC2, LRRTM4, RGS7, MBP, SCHIP1, NEUROD4, FRAS1, SYTL1, NELL1, OXCT1, NLRP2, SPINK2, PAX4, RND2, REPS1, KCNK1, CKS1B, ZNF568, FAIM2, HOXA2, APOC2, OSGEP, CBLN4, AMIGO1, MBIP, ALX1, TBX4, PCDH7, SYMPK, NCAPD3, CDS1, TGFBR3, SAV1, FBXO2, DNAAF19, HMGB3, NPAS2, PUSL1, STYX, PPT1, ATP1A3, HS6ST2, TNRC6A, DEPTOR, MTLN, PANK1, PAICS, CD163L1, MAP2K5, OMG, PTEN, NRL, SLC8A3, RAB9A, ITGA10, DNAI3, MCM3, DBNDD2, SMIM13, ZNF695, GPAT3, RAB3B, TMEM147, FNBP1L, ADAT2, SPHK2, ZSWIM9, GABRB1, NHLH2, IRAG1, CPNE8, TFAP2A, CREG2, FNDC10, FNDC5, PMP2, ZNF521, RPA2, NMU, ALDH5A1, DMGDH, ATP5F1B, B3GALT6, TPGS1, HOXA4, UBE2T, DOHH, L3MBTL3, RPF1, PTGFRN, TADA1, CKMT2, GMFB, TGFB3, ATP6V1G2, BACH2, FANCE, SPC25, HSPB2, C8orf88, C18orf32, COL13A1, FJX1, SLC1A2, FBXO5, NRG3, ADIRF, SGO2, SYNM, MOSMO, NMNAT3, PPM1D, PDXP, VEPH1, IGDCC3, C2CD4A, METTL9, PCLAF, IGSF21, CHD5, AFF2, DUSP23, RNASEK, FAT4, LRRC40, CNMD, PAM16, PCDH18, CDK2AP1, MIGA1, HEPH, RPH3A, BRMS1L, FUZ, CCNB3, ABCD2, ABLIM2, VAX1, BBOX1, TMSB15A, FOXG1, FRMPD2, PPP1R13B, CENPQ, DMRT2, H2BC12, C14orf39, ASCL1, DIO2, SELENOP, EXOSC5, PBX4, NRTN, NDC80, FKBP3, CYP27A1, DLK2, CDH5, ZNF614, LGR6, NIPSNAP2, DDX25, PCDHB5, SYNJ2BP-COX16, PITPNC1, RIMKLA, RAC3, SLC25A18, SPTSSB, RASGRP1, OBP2A, SLC27A6, PNMA1, RIPK4, ULBP1, CDK1, CEP128, CLIC2, URI1, ZNF428, PMVK, PPFIBP2, STRN4, STAC, NAP1L3, PCSK5, RPRM, KLHL28, FABP5, SPRY2, TBXA2R, ALDH6A1, GALNT9, ZAR1, PRSS12, SEZ6, TMEM74, GCK, PRDM16, BLNK, PSMA6, CFAP61, MED30, DBP, REEP6, SAE1, ROBO2, CABCOCO1, NALF1, CHMP4C, ABHD17C, ZNF558, CD109, ERF, AIRIM, MCRIP2, ALYREF, CCNB1IP1, KISS1R, TAF10, ZNF804B, KRT19, HSD11B1L, MLC1, DOK6, SLC10A4, CIRBP, TIMM29, SHF, TXNDC16, ADRA2B, DBX2, GRIA4, STOX1, ZIM2, CDO1, PCK2, BMP8A, TMEM250, TM6SF2, SNCA, FAM184A, SLC25A33, PRCP, RCN3, HOXA9, SRSF11, ZNF367, KTI12, CITED4, LRRC8C, PCDHA11, KLF2, PCDH19, CLXN, UNC79, LMNTD1, PLA2G5, RAI2, CCSER1, HS3ST5, CDC25A, TOMM5, SEMA3E, ZNF420, PROS1, NDUFS5, U2AF1L4, NUDT8, NKX2-1, SLCO5A1, PLP1, HES5, TAC3, TMEM160, BCL11A, DSP, TMEM176B, GCNT2, OGN, USP53, VPS72, RELL1, PAX6, ZNF738, KIAA1549L, E2F8, SNRPD2, ZNF662, ADAMTS19, GADD45G, PDCD5, TTK, CLDN10, POSTN, PRKCH, RNF31, DEPDC1, LSAMP, PAFAH1B3, PLPP7, GINS3, SLC22A17, DNAH2, USP1, ACTR3B, GPR75, RGS8, TRPC6, SEPTIN5, DZIP1, ZNF749, HAUS4, STEAP1B, TRIB1, FDPS, LHX9, PUDP, PIDD1, ACER2, NDST3, ZNF672, RPP21, PIPOX, SH3TC2, FXYD1, PDF, EHHADH, REC8, MAP3K21, SCFD2, HDHD5, GRM1, DHRS13, IFNGR2, NOS2, P4HA3, RNF128, F2RL2, GABRB3, RAB26, ZNF615, CCDC102B, ABHD16A, TRIL, SETBP1, ZNF600, LMNB1, BEND5, KCNIP4, LRRC8B, ABHD8, BCKDHA, SRPK3, UNC5CL, GPC5, CHIC2, CLVS2, ATP10B, CDKN1C, IQGAP2, BTF3L4, RENBP, ERG, ZNF527, ZNF576, STXBP5L, ZNF639, LSM7, SHE, TBX19, PRMT5, EFNA5, GINS2, EPB41L4A, GPX7, CDKN3, RPS6KA2, MT3, ANO1, COL6A3, DBNDD1, PARD6A, TES, SPARCL1, ZNF574, DUSP2, ABHD6, LGI1, ERC2, EPHX3, CHAMP1, DSC2, KIF22, POLR3C, PROX1, SSBP4, APCDD1L, PHF13, USP44, SMYD3, SYDE2, BANK1, SMIM29, CRTC1, ATF5, GPC2, GON7, GPD1L, MORN4, ITPRIPL1, C1QL2, CELF4, BDNF, ETV2, ACSBG1, DHCR7, ZNF566, DIPK2A, ARHGAP20, SERPINA3, RIMS1, EXPH5, AGBL4, FEN1, LIMCH1, CTU1, MIA, DNMT1, BEST3, ALPL, C8orf34, EGR4, PTH2R, LRRC66, PPDPFL, CATSPERG, GLCE, F2RL1, COL4A6, GEMIN2, RIPPLY2, CD34, SETD3, ST6GALNAC5, H3-5, ID3, ZNF385D, BBC3, ZNF529, OPRK1, PKP2, WNT11, CCSAP, CHRNA7, POLE2, NDN, MRPS30, ROR1, NUSAP1, KIF2C, MCM2, FRMPD1, SOX4, METTL26, MLIP, SCX, PCDHGC5, SFRP1, THAP12, TOR3A, LMO4, HOXA10, TTC6, PLEKHG4, FAM133A, MPV17L2, PLD5, RNF11, TP73, HPDL, C7, BHMT2, SULF1, CDKN2C, PTER, MANEAL, SGCA, DLK1, UNC5D, HSPB6, TMEM47, ARV1, DBI, ATP10A, SMPDL3A, FBXO33, PCK1, ONECUT2, RPL36, RUSC1, HSF2, PRELID2, SERTAD3, QRFPR, BICRA, SYK, GPR63, GHR, ANKH, HKDC1, MTMR11, CRHR1, FBL, NEBL, LIN52, C12orf56, ADA2, SULT1C4, SLC16A7, C11orf96, H2AZ1, CARMIL1, ASRGL1, NEFM, OTULINL, LRRN1, ERVK3-1, CYP7B1, HOXA11, LZIC, ZNF565, PRDX2, CD24, SHANK2, GPNMB, GDA, MAP6D1, SYNJ2, HENMT1, TMX4, NLRP11, ZDHHC13, PLA2G4C, RHOJ, IL17RB, CAMK2B, HADH, CATSPERT, MOXD1, GALNT5, SLC25A27, C1orf198, RUVBL2, SAC3D1, TMEFF1, TACR2, ANKRD35, IRF2BP1, GRB14, KCTD8, ASPDH, DLL3, GPHN, TOMM40, ZNF530, NOP53, PHKA1, TERT, ATP1A2, MESP1, ZNF461, PC, VSNL1, PTGER3, VWC2, CDKN2D, CFAP299, GPC4, TTLL7, NKAIN2, KCNJ15, MYOM1, RAB3A, TCEAL5, LTAP1, F2R, BRINP2, CENPVL3, MCRIP1, GGN, KRTAP19-1, TPBGL, YPEL3, FBXL22, PRDM6, ASF1A, FANCL, AARD, HTRA1, MAPT, TRIP13, SAMD11, ZNF211, TARS3, TMEM216, PRDM8, RAB40C, HTR2A, DSCAM, ZCCHC3, KCNA1, MEX3A, C1orf74, PRR19, CDC50B, ATAT1, WDHD1, PYGO2, UBIAD1, PRKCB, MOAP1, SPRY4, RYR1, LGALS9C, TRIM54, NHLRC1, CYB5A, DENND2C, SNAP91, ACYP2, AREG, SAMD13, ZNF473, KCNMB2, AKAP12, GRIA1, TFDP1, JMJD8, MRPS6, KLHL11, SLBP, CLDN6, TRPV2, PRKG1, FGF13, MARK1, SLC22A4, PINK1, SCCPDH, CHSY3, EPHB6, LYNX1, MDP1, PITX2, RFLNB, SLC40A1, HCAR2, RTN1, GPR37, H4C3, ADGRB3, GDF15, OLIG3, CACNB2, TFAP2B, PLPPR1, NLGN4Y, GNAL, FNTB, LRR1, C15orf61, LRCH2, GREM1, XK, COP1, H3-3A, NECAB1, DCTN4, SLC29A2, DIABLO, ACYP1, UBA2, KHDC4, KCTD15, ARX, SLC7A8, KHDRBS1, IGFBP7, MTURN, SCG2, NUDT10, ZMYND12, AMY2B, TMEM38A, TMEM62, POLE4, TSPAN7, BIRC7, ELOVL2, LMO3, NEFH, FAM241A, PRKAA2, COX7A1, PTPA, ERVMER34-1, ZNF670, NAPA, RASSF9, SLITRK6, SMIM10L2A, FAM135A, TP63, DCXR, SCN7A, FOXA3, LIX1L, KCNN4, DAPK1, HMSD, TPRG1L, RIMS4, GFI1, PRPH2, MINAR2, BCL2L12, ESPN, WIF1, MEGF6, TBC1D30, RXRG, OTUD7A, CYP26B1, SETMAR, RANBP17, PRICKLE4, PDE3B, HAUS5, TYMS, SUPT3H, SASS6, ZWINT, STMN1, FKRP, AP2S1, ABLIM3, KIFC1, PCDHB6, IGSF11, SLC13A3, LRFN3, CFAP144, DDIT4L, DSCC1, GPHRB, ORC1, SLC19A2, CRABP2, ZFHX2, FRMPD4, SALL2, PDE1C, PLEKHA7, ZBTB16, DHDH, SF3A2, TMEM25, NHSL2, C1orf35, SYPL2, ASTN1, ATP5MJ, AP1S2, TCF4, PDSS1, RNF138, WASF3, ZNF544, FIBIN, SHISA9, PRMT8, XIRP1, C21orf91, GALNT16, SNORC, ATP8A1, MTUS1, EDN2, C1GALT1C1L, PRKACB, TMEM98, NICOL1, BACC1, PENK, BMP5, IL12RB2, CDH8, KCTD1, ITGA2, SLIT2, CDH10, PABPC4L, ME1, TEX30, NPY, ATP5F1D, SVBP, ADGRL4, TSLIG3C, RCAN3, GLDN, DPH1, ACSM3, MACROH2A2, HAS2, ARPP21, GATD3, BLOC1S4, HNRNPUL1, PDCD2L, KCNB2, FIGNL1, RINL, YRDC, KCTD16, OTUB2, KHDRBS2, PLA1A, STPG1, RPL5, PIAS3, ZNF229, ERRFI1, ADRB1, AJM1, RNF139, DNAH14, ANKUB1, DACH2, DSC3, RASA4B, RCOR2, PRKD1, NUDT14, HSPA2, SOBP, ZNF410, SESN1, UBQLN4, FCRL6, CNTNAP2, TRMT9B, HSPB3, SPATC1L, ADPRHL1, KCNK4, RASEF, CREG1, APOA1, ZSCAN9, CSMD3, UQCRFS1, CIDEB, AJAP1, GNG5B, GKAP1, PGR, NPY2R, ZNF404, TBX20, C11orf98, LIN37, GLUD2, ZBTB45, CD55, CBFA2T3, RALYL, ABCC8, ZNF414, OGFRL1, CFHR1, DNAAF2, LYSET, PER2, NREP, SSBP3, ADAMTS18, TPD52L1, ANKRD9, PITHD1, GAS2, GRIK5, EPHB1, DLX1, NOL4, CCNE1, NENF, MAP6, RUBCNL, PER3, ANKFN1, CPAMD8, COX16, ZNF285, ZNF22, PDE7B, ICAM2, SGK1, GLB1L2, PRXL2A, ACADL, FAM24B, ALPK3, UHRF1, KHDC1, PRLR, NAPRT, SULT4A1, HRAS, ATXN3, KIAA0040, FGFRL1, ARG2, LGALS2, NR3C2, ZNF311, PPP1R14C, COQ8A, ST6GALNAC3, HLF, BEX5, AMPH, CCNH, CLIC6, COL19A1, UBE2Q1, CNR1, OPN3, TLCD3A, ILF2, SYCE1L, PEX5L, ZNF302, ZNF711, DEAF1, PLCXD3, CYP2J2, GRWD1, ADK, PCDHGA1, FAM161B, RAMP1, CHRNA5, ZNF606, TMEM176A, ZNF496, COLGALT2, APEX1, CCDC141, PAGR1, EMB, TBCB, HEPACAM, CRABP1, TENM3, DLX5, CCDC61, DEK, H2BC15, ZNF391, DNAJC6, PRRG3, ZNF223, ECI1, CDCA7, VWDE, PLPPR5, NR2E1, NGDN, RCAN2, TMEM237, MXI1, H1-10, FGF5, PWWP3B, SMC1B, ID1, TPBG, RBBP4, TCF19, RIPPLY3, EPHX4, PGAP4, SORL1, ST18, NEUROD2, TUSC1, ZNF219, PAX9, STRADA, COL4A3, LEMD1, SIM1, IGFBP3, PCSK2, NGEF, CES3, LZTS3, CLVS1, NUDT19, FGF12, CTXND1, DNLZ, RSAD1, CMTM7, DCAF12L2, SRSF12, ENPP6, CADM4, COPRS, CRACD, GRIK2, ABCA8, EID2, ZNF607, NBPF26, TNFAIP6, NKAIN3, CFAP96, PTOV1, CIART, FAM135B, MTNR1B, SGO1, RTL5, CDK5R1, IL11RA, PCDH17, KCNK15, CCDC3, CBX2, SLC24A3, MKNK2, MARVELD2, ZNF227, HBEGF, DEXI, CTNNBIP1, ZNF575, PTCHD1, HMGA1, CCZ1B, CITED2, TACC2, NEGR1, MAD2L2, ATOH8, OIP5, CTH, CHRNA9, DCAF12L1, PBX1, ZSCAN26, NEDD9, FAHD2B, LYPD5, BCL6B, PGM2, DISP3, IRF6, NCMAP, PIEZO2, EFCAB13, PRL, C1orf54, AMER2, N4BP2, CASTOR2, CDT1, OLFM2, MAB21L2, TLR4, CLIP3, FAXC, SLFN13, RMI2, LRRC2, QPCTL, AQP4, KIAA1586, RGS13, PCDHGA6, TLCD4, RSPH9, ELAVL2, GALNT13, MYO1D, HAP1, GAD2, SERTAD1, CRH, ZDHHC22, ZNF256, SVEP1, GMNN, TUSC3, DERL3, TAF6L, TAF4B, ANKS1B, ZBTB12, NAP1L2, TIMM13, FAAH, MTA1, FOXA1, ALDH9A1, TIMM21, GALNT18, SLC44A5, RSPO2, ARHGEF28, ERFE, SIX4, SH3GL2, SNCAIP, SLITRK4, RANBP1, RAB2B, TAF7L, ANKRD65, GPR27, STK26, HMGN2, FGFR2, LPCAT2, KRT23, FAM241B, AKAP6, ZNF45, ID4, GNAO1, NCAPG, PLEKHB1, MCUB, SPTB, FRMD3, FBXO46, SIRAL2, ATP5MG, WWC2, ZNF567, KCTD12, DLX2, PKIA, CCL28, ANKRD27, ASXL3, ENKUR, EXO5, ZNF839, PRSS21, SPAG6, PPP1R14A, CENPW, CFAP20DC, DHH, NHLH1, ARHGEF26, KRABD1, MARCKSL1, IL1RAPL1, HNRNPL, SCG3, CHN2, GMDS, PDE7A, EML6, AKT1S1, CNRIP1, H2AX, TANK, METTL24, PEX11B, SNRPA, MESP2, GRPR, NR2C2AP, ARHGAP33, ZNF846, PHOX2A, AP4S1, PABPC3, CHODL, GADD45A, ZBED3, SPIN4, ARHGAP18, ZNF239, CD320, UTP11, DAPL1, LRRC47, H2AC4, SEZ6L, CAVIN2, PDCD2, SIMC1, PABPC5, ERI3, KRT10, SP4, LEF1, ELOVL7, MGAT4A, GATM, HHEX, MCOLN3, MCUR1, DRAXIN, FREM1, MAOA, ITGB3, LRRC7, OSBPL1A, APCDD1, FBN2, USP13, SKA1, ZNF135, INTS6L, RASGEF1C, SV2B, ELOA, EDA, VRK1, RFC4, NPFFR2, LHFPL3, RAB4A, H1-4, PALM2AKAP2, TRIM9, TRIM27, AKNAD1, FBLN7, CDKN2A, AFMID, BMPER, ASPH, RIOK1, NFIX, NRSN1, PEPD, CA10, RGS7BP, ING2, RBP7, PAM, TBC1D8, NRK, PMF1-BGLAP, NOP16, SLC39A8, GALR1, ZNF146, TTC13, CDC7, PARD6G, MRPS21, GNG5, GABBR2, FOXD3, LGALS7B, RPP40, DEPDC1B, SP8, CCNE2, ANO4, SIX1, MGAT4C, CYP19A1, VIPR2, DLG2, KCNQ5, CA11, GABRB2, DHX34, RHOH, PDE9A, TSHR, BLK, SHISA3, GPD1, ZNF569, PPP5C, ANKRD18A, EML5, GLT1D1, PTPN20, WDR12, QDPR, SNRPD1, PPL, EXO1, ANP32E, EIF2S1, DCAF4, LRRC55, PCDHB4, ZNF577, TIPE3, ESR2, PHYHIPL, RBM11, BHLHE22, FIP1L1, RNASEH2A, ZFP69, ADCYAP1, C1orf115, GALNT14, RNF126, SORCS2, IMPA2, HFM1, VEGFD, TTC39A, DPH2, CYP3A5, COL14A1, SMAD9, MSMP, COL4A4, MBOAT1, PTMA, ZDHHC23, MED26, SEMA6C, EOMES, VIPR1, KLHDC8A, RNF220, SMAD7, CCDC88C, NOX3, CARD8, EMCN, BEX2, KIF21A, ZNF578, CHAF1B, LHX8, MYPOP, TBX18, AKAP7, NEUROD1, CDK15, SLITRK5, ZFR2, REX1BD, MRAS, ZNF100, ADAMTS9, CPLX1, CTSC, PAQR8, CLDND2, CCN2, FAF1, MAGI3, SRD5A3, EBPL, SIRT2, AMBRA1, EIF4A3, MOK, GTF2B, SELENOH, CAPN3, STXBP6, EMX1, RBM42, DTX1, ASF1B, MYBPHL, COL12A1, PAK5, BMP2, ZNF415, GAD1, ST3GAL4, SSTR2, STMN2, PPIL6, NUP35, ECRG4, THTPA, OTX1, ZNF329, HUNK, CRB1, ESM1, LYSMD2, ZXDA, PEX7, KCNK6, UCK2, MSL3B, XDH, HOXA6, ACOT12, C16orf89, ACOT2, INPP4B, ENHO, ENDOD1, ZNF28, ZSCAN18, MACIR, COL23A1, MIPOL1, MYH7, FAM181B, PRIM2, MRPL38, PDE1A, PITPNM3, KLF5, PIAS4, S100A16, KCNJ3, PALMD, SLC24A2, G2E3, PCDHGA3, ZNF30, CDC34, GALC, KLK6, GABARAP, ADAM8, PATJ, GSG1L, SLAIN1, NTS, TIMM50, CPNE5, RPP25, ANO5, RERG, HMGN4, HPGD, RNASE4, PLA2R1, PM20D2, FRZB, C1QBP, TRAM1L1, LIG1, OPA3, CLGN, HTR7, PTPRM, SLC7A2, SOX9, GINS1, MAG, FOXD1, GPR55, SLN, PLPP3, XYLB, YTHDF2, CPLX2, NUP62, DCC, PDE5A, FAAP20, F2RL3, TFR2, DMC1, WNT4, JAKMIP1, ACTN2, ITGB4, KYAT3, PCP4, C1QTNF3, C14orf93, EI24, CA9, SP9, UBALD2, PRKCZ, LRP1B, CHRFAM7A, EYA2, SOX15, HS3ST1, EMX2, DPP10, PTGS1, RIPOR2, MAP7D2, PNP, VASH2, KLHL29, PNMA8C, MACROD1, SRM, SKP2, BMP7, SNRPE, RPS6KA6, SPHK1, CYYR1, FGF14, SACK1B, PPP1R14B, ZNF184, ERBB4, PCDHAC2, CCK, LY6K, TESC, BMERB1, HAO1, GRAMD2B, SRSF2, TPK1, LRMDA, GSTM5, BCL7A, PKIB, TMEM52, KCNJ8, DYSF, GTF2H4, CPZ, KCNK10, RAB40B, SLC35F2, IGFBPL1, SLC27A3, LTC4S, IGSF1, TMSB4Y, NAP1L5, CYB5R1, MAP4K5, GNA14, MEDAG, ERCC5, TMEM244, TXNDC5, CDH4, VWA1, GRM7, B4GAT1

Column: jitc-12-8-s008.xlsx-D_DEGs_Anti-PD1-Unnamed_15
Genes (219): MVD, PER1, SLC16A3, REL, SLFN11, H1-10, MEF2D, PHF1, BCL2L11, LDLRAD4, IL21R, B4GALT1, FRZB, RANBP2, ARL4A, CHMP1B, SLC7A5, ISCA1, WDR47, NANS, SPATA2L, PTP4A1, ETF1, KDM6B, FBXO34, RGS5, HEXIM1, JMY, SPOCK2, SYAP1, CTDP1, SLA2, DUSP4, GNL1, PDE7A, PGRMC2, CXCR3, PDE4D, RGCC, SPRY1, FOSL2, CCR7, EMD, RELT, EZR, FAM177A1, CNOT6L, INSIG1, SLC3A2, CD83, MAFF, LDHA, MAP2K3, H2AC25, TRMO, GPR35, CTPS1, CA2, JOSD1, OTULINL, MAP1LC3B2, GADD45A, TXLNG, ENC1, IFRD1, P2RY10, DDX3X, B3GNT7, TENT5C, SRSF2, KLRC2, TENT4B, RYBP, NKD1, MCAM, GGA2, EPAS1, CHD1, COL18A1, BEST1, SLC39A8, PLP1, ESAM, H1-2, COL4A2, SPARCL1, BCL3, DNAJB6, LMNA, PDCD4, C11orf96, MYH11, NFKB1, FTH1, CDV3, HSPA5, PRKX, GABARAPL1, NUP98, COXFA4L2, PPP1R16B, ERO1B, ZNF184, TGFB1, P2RY8, BIRC3, ATP2B1, GTPBP1, LUZP1, NINJ1, DBF4, EIF1AX, SIRAL2, ANGPT2, TBCC, G0S2, TNFRSF1B, TNFRSF9, RBBP8, RAMP2, PLEKHA2, SERPINE2, ARRDC2, CCRL2, OTULIN, ADIRF, NFKB2, ID1, GRAMD2B, ELL2, CXCR6, NXT1, LEPROTL1, ARMCX3, NHERF2, PDE4A, GPR183, NR4A3, HIVEP2, USP36, CCND2, SKIL, SKI, CREM, ADGRL4, RBM38, CLDN5, ACSL1, VPS37B, YPEL5, CHI3L1, NFE2L2, RARA, SAMSN1, BCL6, MGP, SELENOM, PLVAP, CEMIP2, TUBA4A, BRMS1L, TRAF4, CXCL3, COX7A1, SELENOK, WHRN, CYSTM1, AKAP17A, KRT81, RELL1, ITM2C, MT1X, TFDP1, TAGLN, MED14, KRT86, HES4, PPP1R14A, PIK3R1, ADGRG3, UAP1, GADD45G, KPNA2, DDX24, GRAMD1B, ID3, RELB, BIK, SRSF6, B3GNT5, IRF2BP2, RNF168, BANP, KDM2B, APOLD1, LEMD3, LMNB1, SQSTM1, PPP2R2D, COL4A1, PIM3, MIDEAS, TCF7, SLC16A1, CCL20, NBL1, GSPT1, CRYAB, MAP1LC3A, CCDC93, PDE4B, MARCHF3, KLHL6, BCOR, MFSD2A, ATP1B3, CDC34, EZH2, AKAP5
